Paper: PMC7530302
Gene lists read by software from the paper's tables and supplementary files (Rummagene). Names were converted to human gene symbols, whatever the organism studied; row order is not kept.

Column: fgene-11-00830.nxml--Gene_primer
Genes (7): CHP2, MAPK11, MC1R, MITF, MLPH, SOX10, TYR
